Gene lists read by software from the paper's tables and supplementary files (Rummagene). Names were converted to human gene symbols, whatever the organism studied; row order is not kept.

Genes (6): RPS19, RPS13, RPS16, RPS18, RPS15, RPS17
Column: jmir_v27i1e77576_app3.pdf-1-S10

Paper: PMC12699252
